Paper: PMC7005316 (part 1 of 3)
Gene lists read by software from the paper's tables and supplementary files (Rummagene). Names were converted to human gene symbols, whatever the organism studied; row order is not kept.

Column: 41467_2020_14396_MOESM10_ESM.xlsx-RNAseq_peaks_females-EnsemblID
Caption: the ones that displayed a chronological trend significantly different than random fluctuations. This uncovered 13,2**9**  Supplementary Table 9
Genes (1037): AAK1, ABAT, ABCA3, ABCG1, ABHD17C, ABLIM1, ABR, ABRAXAS1, ACLY, ACOT7, ACP2, ACSF2, ACTB, ACTN1, ACTN4, ACTR1A, ADAM8, ADAMTS6, ADCK1, ADCY2, ADD1, ADGRE5, ADGRG6, ADM5, ADO, ADPRM, ADRB2, AFG1L, AGBL5, AGFG2, AGMAT, AIG1, AIMP1, AIRE, AJM1, AKAP9, AKIRIN2, ALS2CL, AMACR, AMIGO1, ANGEL1, ANKDD1A, ANKRD13B, ANKRD27, ANKRD54, ANTXR2, ANXA2, ANXA4, AP4B1, APBA2, APIP, APOBEC3G, APOL4, APP, APPL2, ARHGAP1, ARHGAP10, ARHGAP11A, ARHGAP19, ARHGAP30, ARHGAP9, ARHGDIA, ARHGEF3, ARHGEF4, ARHGEF40, ARID3B, ARID5B, ARL17B, ARL8A, ARMH1, ARPC1A, ARPC4, AS3MT, ASB2, ASRGL1, ASTN2, ATAD2, ATF7IP2, ATG9A, ATM, ATOSB, ATP10D, ATP1B1, ATP1B3, ATP2B1, ATP8A2, ATXN1, ATXN10, AURKA, AURKB, B3GALNT2, B3GNT9, B4GALT2, B4GALT3, B4GALT5, BACH2, BAK1, BAX, BBS12, BCAR3, BCKDK, BCL11B, BCL2L15, BEND7, BIRC5, BLCAP, BLOC1S3, BMERB1, BOD1, BRIP1, BSG, BTBD6, BTD, BTN2A1, BUB1, C11orf24, C12orf42, C12orf76, C17orf58, C19orf44, C1QTNF3, C1QTNF6, C3orf52, C5AR2, CAB39, CABIN1, CACHD1, CACNG8, CADM1, CALCOCO1, CALHM2, CAMK4, CAPN1, CAPN2, CAPNS1, CASP7, CASZ1, CAV2, CC2D1A, CCDC180, CCDC24, CCDC28A, CCDC43, CCDC66, CCDC77, CCNF, CCNI2, CCR4, CCT6A, CCT6B, CD248, CD27, CD274, CD81, CD8B, CDC27, CDC34, CDC42BPG, CDCA7, CDCA7L, CDH24, CDK20, CDK2AP2, CDKL1, CEACAM1, CEBPA, CEBPZ, CENPE, CENPF, CENPU, CENPV, CEP164, CEP41, CEP70, CEP83, CEP89, CEPT1, CERCAM, CERS2, CES2, CFAP70, CFL1, CGAS, CHAF1B, CHCHD4, CHCHD7, CHD2, CHKA, CHML, CHMP1A, CHMP7, CHN1, CHST12, CIPC, CISH, CITED2, CKS1B, CKS2, CLIC1, CLPTM1L, CLSTN1, CNEP1R1, CNIH1, CNN3, CNOT7, CNPPD1, COA1, COA3, COL4A3, COL4A4, COMMD10, COMMD6, COPS4, CORO6, COX18, COX6C, CRADD, CRELD2, CRIP1, CRK, CRLS1, CRTAM, CSF2RB, CSRP1, CTBP2, CTDP1, CTIF, CTLA4, CUZD1, CWF19L2, CXCL1, CXCR1, CYP4F22, CYP4F3, CYREN, DACT1, DAPK2, DAPK3, DAXX, DBN1, DCAF11, DCHS1, DCLRE1A, DCTN2, DCUN1D5, DDA1, DDB2, DDX18, DDX21, DENND10, DENND11, DENND1B, DENND4C, DERL1, DHCR24, DHODH, DHX9, DIS3L2, DLC1, DLGAP5, DMAC1, DNAJA4, DNAJC1, DNAJC5, DNM2, DNMT3A, DOK1, DOK2, DONSON, DPF2, DPP3, DPP9, DRAM2, DRC3, DRC9, DSEL, DTL, DUSP18, DUSP4, DYNC2H1, DYNLRB1, DYRK2, DZANK1, E2F1, E2F2, EAF1, EBAG9, ECI2, ECPAS, ECT2, EDARADD, EEF1B2, EEF1E1, EEFSEC, EEIG1, EEIG2, EFCAB11, EIF3E, EIF3M, EIF4A3, EIF4EBP3, ELF1, ELMO3, ELOVL1, ELOVL4, ELP3, EML5, EMP3, ENO1, EPAS1, EPHA10, EPPIN, ERBIN, ERCC6L2, ERLIN2, ESR1, ETFA, EVC, EXOG, EXOSC5, EZH2, EZR, F2R, F2RL1, FADD, FAF2, FAM110A, FAM110B, FAM111B, FAM117B, FAM13A, FAM219A, FANCA, FANCG, FANCI, FARSB, FASLG, FBL, FBLN2, FBXL6, FBXO30, FBXO6, FBXO8, FDXR, FEN1, FEZ1, FHL2, FLNB, FOXD2, FOXM1, FOXP1, FOXRED1, FPGT-TNNI3K, FRMD3, FRMD4B, FSBP, FURIN, GALM, GAPDH, GBP2, GBP5, GCLM, GEMIN7, GGCT, GGT1, GLRX, GLRX2, GLUL, GMCL1, GMPS, GNAI1, GNAI2, GPATCH2L, GPATCH3, GPC2, GPR137B, GPR68, GPRC5B, GRAMD1A, GRAPL, GREM2, GRIK4, GSTK1, GTF2IRD2, GTSF1, GYG1, GYPC, GYS1, H2AX, HCFC1R1, HDGFL3, HEATR3, HECTD3, HES6, HEXIM2, HHLA1, HINFP, HINT1, HIRA, HJURP, HK2, HLA-DQA1, HNRNPA0, HNRNPF, HNRNPUL1, HOOK1, HRH4, HS3ST3B1, HSD3B7, HSF2, HYCC1, ICA1, ICE2, ICMT, IDH2, IFT140, IFT38, IFTAP, IGFBP3, IGFBP4, IGFBP7, IKBIP, IL24, ILRUN, IMMP1L, IMPDH1, INCENP, INSIG1, INTS8, IPCEF1, IRF4, ITGA10, ITGA2, ITGA6, ITGAL, ITGB1, ITGB8, ITPKB, IVNS1ABP, JAG2, JKAMP, KAT5, KATNAL1, KCTD2, KCTD21, KDM4A, KEAP1, KIAA0586, KIF15, KIF21A, KIR3DL1, KLF5, KLHDC1, KLHL3, KLHL6, KNSTRN, KPNA2, KPNA5, KPNA6, KREMEN1, L3MBTL1, L3MBTL4, LARS1, LASP1, LDLRAP1, LEF1, LEPROTL1, LGALS1, LGALS12, LGR4, LGR6, LIMK1, LIN37, LINGO2, LMAN2, LMNA, LMO7, LPAR6, LPIN1, LRFN4, LRP8, LRRN3, LSP1, LTBP4, LTK, LY6G5C, LYRM4, LZIC, MACIR, MAF, MALSU1, MAML2, MAN1A1, MAN2B2, MAP1S, MAP3K8, MAPK1, MAPK11, MAPK14, MAST2, MAST3, MATN2, MB21D2, MBOAT7, MBP, MCC, MCM2, MCM3, MCMBP, MCOLN1, MCRS1, MCUB, MEAK7, MED16, MED18, MED25, MEI1, MEST, METAP1D, METTL1, MFAP1, MGAT2, MIA3, MICAL1, MICOS10, MIER2, MINK1, MKRN2, MLC1, MLXIP, MMP25, MOCS1, MON2, MORN1, MOSPD3, MRPL3, MRPS28, MSC, MSH2, MSMO1, MTA3, MTRF1, MTX1, MUC16, MXRA8, MYB, MYBL2, MYH3, MYH7B, MYL6, MYO1C, MYO1G, N4BP3, NAA16, NAA35, NABP2, NACC1, NACC2, NARF, NAT9, NBEA, NBEAL2, NCAPH, NDC1, NDC80, NDFIP1, NDUFB5, NEFH, NELL2, NF2, NFATC2, NFE2L1, NFKBIA, NHERF1, NIBAN2, NIPAL2, NIPSNAP2, NMT2, NMUR1, NNT, NOG, NOMO1, NPAS2, NPIPA2, NPM3, NR3C2, NR4A3, NRBP1, NREP, NRIP1, NRIP2, NSUN3, NT5E, NTAN1, NTHL1, NTNG2, NTPCR, NUCB1, NUCB2, NUDT19, NUFIP1, NUGGC, NUSAP1, NUTM2B, NXT1, OGDH, OPRL1, OPTN, ORAI2, OSBPL3, OSTC, OXNAD1, OXSR1, PANX2, PAQR4, PARP3, PAWR, PCBP4, PCGF1, PCLAF, PCM1, PCNA, PCOLCE, PDE3B, PDE7A, PDGFRB, PDHX, PDP1, PER3, PERP, PEX11B, PFAS, PFN1, PGGHG, PGP, PHETA2, PHLPP1, PIAS2, PIBF1, PIF1, PIGT, PIM1, PITPNA, PLAG1, PLCG2, PLCH2, PLD4, PLEKHA2, PLEKHB2, PLEKHF1, PLEKHG3, PLEKHG4, PLK1, PLK4, PLVAP, PLXNA2, PNMA8B, PNPLA6, PODN, PODXL2, POGLUT3, POLQ, POLR1C, POLR1D, POLR2J, POP4, POP7, PPM1G, PPP1CA, PPP1R10, PPP1R12A, PPP1R13B, PPP1R18, PPP1R2, PPP1R3E, PPP6R1, PRDM1, PRDX1, PRKRA, PRPF40B, PRR7, PRUNE2, PRXL2A, PSMC2, PTEN, PTER, PTGDR2, PTGER2, PTGER3, PTPA, PTPN2, PTTG1, PXK, PYHIN1, QDPR, QTRT1, RAB40C, RAB5B, RAB5C, RAB8A, RACGAP1, RAD54B, RALGAPA1, RAP2A, RAP2B, RASGRF2, RASGRP3, RBPMS, RCAN3, RDH10, RECQL, RETREG1, RFC2, RFTN1, RGS10, RHBDD2, RHOB, RHOC, RHPN1, RIC8B, RING1, RIPK1, RMC1, RNF138, RNF144A, RNF166, RNF167, RNF185, RNF32, RNF34, RNF4, RNF41, RNF8, RNPEP, RNPEPL1, ROBO1, RORC, RPA2, RPIA, RPL10A, RPL11, RPL3, RPL30, RPL32, RPL34, RPL35A, RPL38, RPL4, RPL5, RPL7, RPN1, RPP40, RPS13, RPS3A, RPS6, RRAGA, RRM1, RRP36, RRP9, RSKR, RTN2, RUBCN, RUNDC1, RUSC2, S1PR1, SAMSN1, SAMTOR, SAP30L, SARAF, SARM1, SATB1, SCAF1, SCAI, SCAMP2, SCD5, SCGB3A2, SCOC, SDF2, SDF4, SEC23B, SECISBP2, SELL, SELPLG, SENP6, SERHL2, SERINC3, SERPINB10, SFXN3, SGO2, SGPP1, SGSM1, SH2D1B, SH3BGRL3, SH3RF3, SHC4, SHKBP1, SIAH2, SINHCAF, SIRT2, SKA3, SLBP, SLC13A4, SLC16A10, SLC17A5, SLC1A4, SLC1A7, SLC25A44, SLC26A6, SLC27A3, SLC29A2, SLC30A2, SLC35C1, SLC35D4, SLC35E4, SLC38A11, SLC39A3, SLC39A7, SLC40A1, SLC50A1, SLC52A1, SLC60A1, SLC7A6, SLC9A4, SLC9A5, SMAD4, SMAP1, SMARCAL1, SMIM30, SMIM8, SMPD1, SMURF1, SMYD4, SNRK, SNRPA, SNRPE, SNX15, SNX20, SNX24, SNX9, SOCS2, SORBS3, SOX12, SOX4, SP140, SPAG1, SPATA33, SPATA7, SPATS2, SPEG, SPIRE1, SPSB1, SPTBN1, SQOR, SRA1, SRI, SRSF10, SSBP4, SSH3, ST3GAL4, ST6GALNAC1, ST8SIA6, STAM, STARD5, STAT3, STAT4, STK4, STOM, STX5, SULT1A2, SURF4, SUSD1, SYNJ2, SYT11, SZRD1, TACC2, TAF5L, TAGAP, TAPBP, TBK1, TBX19, TCF7, TECPR2, TENM4, TEX10, TEX9, TFAM, TFIP11, TFPT, TFR2, TGFBR2, TGIF1, THADA, THBS3, THEM4, THNSL1, THRA, TIGIT, TIMM22, TINF2, TK2, TMBIM6, TMEM127, TMEM14C, TMEM18, TMEM220, TMEM263, TMEM43, TMEM9B, TMF1, TMX4, TNFRSF10D, TNFRSF18, TNFSF12, TNK1, TONSL, TOP2A, TOX, TP53BP2, TPCN2, TPI1, TPM2, TPSAB1, TPST2, TPT1, TPX2, TRAPPC1, TRIM26, TRIM32, TRIOBP, TRMT61B, TRPV2, TSGA10, TSGA13, TSHZ2, TSPAN2, TSPAN5, TTC12, TTC21B, TTC24, TTC28, TTC3, TTC9, TTI2, TTLL7, TUBA1A, TUBB4B, TUBG1, TUSC2, TXNDC11, TYW3, UBAC2, UBE2F, UBE2Q1, UBE3A, UBXN2A, UNG, URB2, USP10, USP13, USP30, USP31, USP44, VCP, VIPR1, VMP1, VOPP1, VPS25, VPS4B, VWA7, WBP1L, WDFY4, WDHD1, WDR11, WDR27, WDR47, WDR76, WDSUB1, WDTC1, WFDC1, WIPF2, WIPI1, WNT10A, WNT5B, XBP1, XPC, XRRA1, YIPF3, YJU2, ZBP1, ZC3H12D, ZC3H15, ZC3HAV1, ZDHHC18, ZDHHC23, ZDHHC5, ZEB1, ZFP41, ZFYVE1, ZFYVE28, ZFYVE9, ZKSCAN5, ZKSCAN7, ZMAT4, ZNF225, ZNF267, ZNF273, ZNF319, ZNF320, ZNF331, ZNF35, ZNF354C, ZNF366, ZNF501, ZNF514, ZNF518B, ZNF526, ZNF555, ZNF564, ZNF580, ZNF606, ZNF613, ZNF619, ZNF667, ZNF672, ZNF681, ZNF69, ZNF778, ZNF827, ZNF846, ZNF862, ZNF880, ZNRF2, ZSCAN18, ZSCAN22, ZSCAN9, ZSWIM5, ZWILCH

Column: 41467_2020_14396_MOESM10_ESM.xlsx-RNAseq_peaks_males-EnsemblID
Caption: the ones that displayed a chronological trend significantly different than random fluctuations. This uncovered 13,2**9**  Supplementary Table 9
Genes (1390): ABCA7, ABCB10, ABCB4, ABHD10, ABI3, ABLIM1, ABTB2, ABTB3, ACBD5, ACO1, ACSL6, ACTN1, ACTR1B, ACVR2A, ADAM10, ADAM17, ADAM9, ADAMTS1, ADAMTS17, ADCY7, ADGRB2, ADGRD1, ADGRG1, ADGRG5, ADGRL1, ADRB2, ADSL, AEBP1, AGAP1, AGFG1, AGMAT, AGPS, AHCY, AHR, AIDA, AJM1, AKAP10, AKAP13, AKAP5, AKAP6, AKIRIN1, AKR1B1, ALDH16A1, ALDH5A1, ALDOC, ALG12, ALKBH6, ALS2, AMN, AMOTL1, ANG, ANGPT2, ANK1, ANKFY1, ANKIB1, ANKRD34B, ANKRD40, ANKRD50, ANKS6, ANO6, ANPEP, ANXA1, ANXA9, AP1G1, AP1M1, APEH, APEX1, APMAP, APRT, AQP3, AQR, ARAP2, ARHGAP11A, ARHGAP18, ARHGAP19, ARHGAP29, ARHGEF12, ARHGEF17, ARHGEF3, ARHGEF4, ARK2C, ARL2, ARL5A, ARMC8, ARMH1, ARPP19, ARRDC5, ARVCF, ASCC3, ASPM, ASPSCR1, ATAD2, ATP2A2, ATP5MG, ATP5PF, ATP5PO, ATP6V1G1, ATP8A2, ATRN, ATXN1, ATXN10, ATXN3, ATXN7L3, AURKA, AURKAIP1, AXIN2, AZI2, B3GAT1, B3GNT7, B4GALT4, B4GALT6, BABAM1, BACE2, BACH2, BANK1, BARD1, BBLN, BBOF1, BCAS4, BCAT1, BCL11A, BCL2L2, BCL3, BCL7A, BDH1, BEND4, BEND5, BET1L, BFSP1, BIN2, BLCAP, BLK, BLMH, BLNK, BNC2, BNIP2, BOLA3, BPNT2, BRCA1, BROX, BTBD1, BTF3, BTN2A2, BYSL, BZW2, C12orf42, C12orf57, C17orf107, C19orf53, C1QA, C1QB, C1QBP, C1QC, C1orf21, C1orf216, C5, CA13, CA6, CABIN1, CACHD1, CACNA1I, CALCOCO2, CAMK1D, CAMLG, CAPN2, CARMIL2, CARMIL3, CASP10, CATIP, CCDC15, CCDC154, CCDC159, CCDC18, CCDC78, CCDC85C, CCDC88A, CCNB1IP1, CCNI, CCNI2, CCPG1, CCR6, CCR7, CCT2, CCT4, CCT6B, CCT7, CD160, CD163, CD164, CD19, CD200, CD22, CD244, CD247, CD27, CD28, CD302, CD40, CD48, CD53, CD79A, CD79B, CD8A, CD8B, CDC123, CDC25B, CDCA7L, CDH26, CDIPT, CDK19, CDK4, CDKN2B, CELSR1, CELSR2, CEMIP2, CENPE, CENPH, CENPN, CEP152, CEP19, CEP57L1, CEP72, CEP78, CERCAM, CERT1, CFAP184, CFB, CFLAR, CHCHD6, CHD7, CHD9, CHID1, CHMP7, CHPF, CHRNE, CHST11, CHST12, CHST2, CHTF8, CKLF, CLASP2, CLDND2, CLEC10A, CLEC17A, CLEC1A, CLEC7A, CLIP4, CLMB, CLSPN, CLSTN3, CLTC, CMKLR1, CNEP1R1, CNN2, CNN3, CNOT12, CNR2, CNTNAP2, CNTRL, COA6, COBLL1, COL4A4, COLGALT2, COLQ, COMMD10, COMMD6, COPS9, CORO2B, COX4I1, COX6C, COX7A2, CPA3, CPLANE2, CPM, CPNE5, CR2, CREB3, CRK, CRTAM, CRTC3, CSGALNACT2, CST7, CTNNA1, CTNNB1, CTTNBP2NL, CUL5, CX3CR1, CXCR5, CYB561A3, CYB5A, CYP1B1, CYP51A1, CYRIA, CYRIB, DAD1, DALRD3, DBN1, DCAF4, DCLRE1C, DCP2, DCTN4, DCTN6, DCTPP1, DDB2, DDR1, DDX60L, DEAF1, DEK, DENND10, DENND1B, DENND2B, DENR, DGKG, DHCR24, DHRS1, DHRS12, DHRS7, DHX37, DIRAS1, DLD, DLGAP5, DMAC1, DNAAF5, DNAAF9, DNAJA4, DNM1L, DNMT3A, DNPH1, DOCK3, DOP1A, DPF3, DPH2, DPP8, DPY19L1, DRC3, DTHD1, DTX1, DTX4, DUSP10, DYNC1LI1, DYNC1LI2, DYNC2I2, DYNLT1, EBF1, EBF4, EBPL, ECPAS, ECSIT, ECT2, EDC3, EDF1, EEF1A1, EEF1D, EEF1G, EEF2, EEIG1, EEIG2, EFHD2, EFNA4, EFNA5, EIF3A, EIF3D, EIF3H, EIF3I, EIF3K, EIF3L, EIF4B, EIF4G3, EIF5A, ELMO1, ELMOD2, ELOVL4, ELOVL6, EMC10, ENKD1, ENPP2, ENPP4, ENTR1, ENTREP3, EPG5, EPHA4, EPHB6, EPS15, ERBB2, ERCC6, ERGIC3, ERICH1, ERP29, ESYT1, EVI5L, EXOC1, EZH2, F11R, F2R, FAAH, FADS3, FAM110C, FAM120A, FAM171A1, FAM91A1, FAR1, FASLG, FBLN2, FBLN5, FBRS, FBRSL1, FBXL14, FBXL15, FBXL18, FBXO30, FCGR3A, FCMR, FCRL1, FCRL2, FCRL6, FCRLA, FEZ1, FEZ2, FGFBP2, FHIP2A, FIS1, FKBP5, FKBPL, FLOT2, FLT3LG, FLT4, FLYWCH2, FMNL2, FNDC3B, FOXO1, FOXRED1, FOXRED2, FRMD3, FRMD4B, FRRS1, FSD1, FUZ, GABARAPL2, GADD45GIP1, GAL3ST4, GALC, GALK2, GALNT3, GAMT, GAPVD1, GASK1B, GATB, GBF1, GCDH, GDAP2, GEMIN4, GFOD1, GFOD2, GFUS, GGCX, GIPC3, GK5, GLIPR1, GLMP, GLRX2, GLRX5, GMFB, GNA13, GNAL, GNG2, GNG7, GNGT2, GNLY, GNPTAB, GOLGA2, GOLGA7B, GOLGA8J, GOLGA8M, GOLGA8N, GOLGA8Q, GOLM1, GPC2, GPHN, GPR107, GPR141, GPR15, GPR153, GPR18, GPSM3, GRAP, GRK4, GRK6, GSAP, GTPBP3, GUK1, GYPC, GZMA, GZMB, H2AC25, H2AJ, HADH, HADHB, HCFC2, HDHD5, HEG1, HES6, HID1, HINT1, HIP1R, HIPK2, HIPK3, HLA-DOA, HLA-DOB, HMGB2, HMGCR, HOPX, HOXB3, HOXB4, HPCAL4, HPGD, HRK, HS3ST1, HS6ST1, HSPD1, HSPG2, HYCC1, ICAM3, ICOSLG, ID2, ID3, IDE, IDH1, IFITM1, IFNG, IFNGR1, IFT25, IFT54, IGFBP2, IGFBP4, IGFBP7, IGLL5, IGSF8, IGSF9B, IL17RD, IL17RE, IL18, IL4I1, IL4R, IMPDH2, INPP5D, INTS15, INTS9, IPO4, IQGAP1, IQGAP2, IRF2BP1, IRF2BP2, IRS1, ISY1-RAB43, ISYNA1, ITCH, ITGAE, ITGAV, ITIH5, ITM2C, ITPRIPL2, ITSN1, JAG2, JAKMIP2, JMJD8, JPH4, KARS1, KAT2A, KBTBD4, KCNE1, KCNG1, KCNH2, KCNQ5, KCNS1, KCTD10, KCTD9, KDM1A, KDM4A, KHDRBS1, KIAA0408, KIDINS220, KIF5B, KIFC3, KIR2DL3, KLC2, KLHL2, KLHL24, KLHL5, KLHL8, KLRC2, KLRD1, KLRF1, KRABD3, KRT23, LAMA5, LAMP3, LARGE2, LARP1, LAT, LBH, LCN10, LCNL1, LCORL, LDHB, LDHD, LEF1, LEPROT, LGR6, LHFPL2, LILRB5, LIMD2, LIMS2, LINGO2, LIPE, LLGL2, LMBRD2, LONP1, LPAR6, LPGAT1, LRP8, LRRC57, LRRFIP2, LRRN3, LSM2, LSM7, LSR, LSS, LTA, LTB, LTBP3, LTN1, LYRM1, LYRM4, LYSMD4, LZTS3, MACROH2A2, MAD1L1, MAGEF1, MAGOH, MAML2, MAN1A1, MAN2A1, MAP2K5, MAP3K3, MAP3K5, MAP4K2, MAP4K3, MAPK1, MAPK6, MAPKAP1, MARCHF3, MARCHF8, MASTL, MAZ, MCCC2, MCOLN3, MCTP2, MDM2, MEA1, MECR, MEGF6, MEN1, METRNL, METTL1, METTL2A, MFNG, MFSD1, MGAT5, MGME1, MGMT, MIA2, MIB2, MICAL3, MICALL1, MICOS10, MIF, MINDY2, MIS18BP1, MKNK2, MKRN3, MLC1, MLF2, MLXIP, MMP11, MMP14, MMS22L, MOB1A, MOB3B, MORF4L1, MORN3, MPI, MRPL11, MRPL12, MRPL21, MRPL24, MRPL3, MRPL30, MRPL4, MRPL48, MRPL54, MRPL9, MRPS2, MRPS22, MRPS26, MRPS27, MRTO4, MS4A1, MS4A2, MSR1, MTAP, MTHFD1L, MTHFD2, MTHFR, MTMR3, MTSS1, MTSS2, MYBBP1A, MYC, MYG1, MYO7A, MZB1, MZT2A, MZT2B, N4BP3, NABP1, NACA, NAIP, NANP, NAT14, NBEAL2, NCAM1, NCAPH, NCDN, NCKAP1L, NCR1, NDUFAF4, NECTIN1, NEFH, NEIL3, NEK3, NEK8, NELL2, NENF, NFATC1, NFIL3, NFIX, NHLRC3, NIBAN3, NIN, NINL, NIPAL2, NIPSNAP2, NKD1, NKG7, NLGN2, NLRP6, NME8, NMT2, NMUR1, NOA1, NOL7, NOP53, NOSIP, NPAS2, NPC1, NPIPA5, NPM3, NPTXR, NRCAM, NRXN2, NSMCE1, NT5DC1, NT5E, NTHL1, NUAK1, NUDT16L1, NUMBL, NUP43, NUP88, NUTF2, NXT1, NYNRIN, OBSCN, OCEL1, OLFML2B, ORAI2, OSBPL10, OSBPL2, OSBPL5, OSGIN2, OXLD1, P2RX5, PABPC1, PACS1, PAFAH2, PAICS, PAIP2B, PAM, PANK2, PAQR6, PARD6A, PASK, PATZ1, PAWR, PAX5, PCDH1, PCDH9, PCDHGB6, PCED1B, PCGF1, PDAP1, PDCD2L, PDCD4, PDCD6IP, PDE1B, PDE4A, PDE7B, PDGFC, PDGFD, PDGFRB, PDK1, PDP1, PDPK1, PEG10, PELP1, PES1, PEX6, PFAS, PFKL, PGAM5, PGAP2, PGBD2, PGGHG, PGM1, PHAF1, PHB2, PHETA2, PHF7, PHGDH, PHLDA1, PHLDB2, PHTF1, PHTF2, PICALM, PIGQ, PIK3C2A, PIK3C2B, PIK3CD, PIK3CG, PIK3R3, PIK3R5, PITHD1, PJA2, PKHD1L1, PKIG, PLA2G4A, PLCB2, PLCH2, PLD2, PLEK, PLEKHD1, PLEKHG1, PLEKHG3, PLGRKT, PLPP5, PLXNA1, PMEPA1, PNOC, PODXL, PODXL2, POFUT4, POLD2, POLDIP2, POLI, POLK, POLL, POLM, POLQ, POLR2I, POLR2J, POLR3H, PON2, POU2AF1, PPA1, PPARD, PPFIA1, PPFIBP2, PPIL1, PPM1L, PPP1R12A, PPP1R14A, PPP2R2B, PPP2R5A, PPP3CA, PRDM15, PRDX2, PREX1, PRF1, PRKAR1B, PRMT1, PRMT2, PRMT5, PRPF19, PRPF40A, PRR5L, PRR7, PRSS23, PRSS27, PRXL2B, PRXL2C, PSD, PSMD3, PSMG3, PTCH1, PTER, PTGDR, PTGDS, PTK7, PTMA, PTPN22, PTPN9, PTPRJ, PTPRK, PUS1, PUS10, PUS7, PVRIG, PYCR3, PYHIN1, QARS1, QKI, QNG1, QTRT2, R3HDM4, RAB21, RAB2A, RAB30, RAB8B, RABEPK, RABGAP1, RAD23A, RAD23B, RAD51AP1, RAD51C, RALGPS2, RAP1GAP2, RAP1GDS1, RAP2A, RAP2B, RASA1, RASGRF2, RASGRP3, RASSF1, RASSF4, RBFA, RBM38, RBMS1, RBMS2, RBPMS2, RCAN3, RCBTB2, RDX, RECQL, RELA, RELB, RELL2, RETREG1, REXO4, RFK, RFNG, RFXANK, RGS10, RGS9, RHOBTB3, RHPN1, RIC1, RING1, RIT1, RMND5B, RNF166, RNF39, ROBO1, ROCK1, ROCK2, RORC, RPE, RPH3AL, RPL10A, RPL11, RPL12, RPL13, RPL15, RPL17, RPL18, RPL18A, RPL23, RPL23A, RPL27, RPL28, RPL29, RPL31, RPL35, RPL35A, RPL36, RPL38, RPL4, RPL41, RPL9, RPLP0, RPLP1, RPS11, RPS12, RPS13, RPS14, RPS15A, RPS18, RPS19, RPS2, RPS23, RPS24, RPS27, RPS27A, RPS29, RPS3, RPS5, RPS6KC1, RPS7, RPS9, RPSA, RPUSD4, RRBP1, RRP1, RRS1, RSL1D1, RTL10, RUBCNL, RUNDC3A, RUVBL2, S1PR5, SACK1H, SAMD1, SANBR, SAP30, SATB1, SATB2, SCAP, SCD5, SCFD1, SCMH1, SCN3A, SCNN1D, SCP2, SCYL2, SEC13, SEC14L2, SEC23A, SEL1L, SEL1L3, SELL, SEMA3G, SENP5, SERINC1, SERPINE2, SERPINF2, SETD1A, SETD3, SETDB1, SFT2D1, SFXN2, SGK3, SGMS2, SGSM1, SGSM3, SH2D1B, SH3GLB1, SHARPIN, SHMT2, SIGLEC11, SIGLEC7, SIPA1L3, SIRAL1, SIRPG, SKI, SKP1, SLC10A7, SLC15A4, SLC16A6, SLC1A7, SLC22A15, SLC25A39, SLC2A13, SLC30A7, SLC35G1, SLC36A4, SLC38A7, SLC41A3, SLC45A3, SLC47A1, SLC48A1, SLC4A10, SLC66A3, SLC71A1, SLC9A9, SLCO4C1, SLF2, SLFN13, SMAD5, SMAD7, SMAGP, SMARCC1, SMG5, SMIM13, SMIM15, SMPD2, SMYD5, SNAPC3, SNRPC, SNRPD2, SNTA1, SNTB2, SNX11, SNX21, SNX22, SNX24, SNX29, SNX33, SNX4, SORCS3, SOX8, SP3, SPEG, SPG11, SPIB, SPIDR, SPINT2, SPIRE1, SPON2, SPOPL, SPRYD3, SPTBN5, SPTLC3, SRF, SRGN, SRM, SS18, SSR2, SSU72, ST13, ST6GALNAC3, ST6GALNAC4, ST8SIA4, ST8SIA6, STARD10, STARD3NL, STARD4, STAT5A, STAU2, STIL, STIMATE-MUSTN1, STK39, STMN3, STOML2, STRBP, STX12, STX8, SUCLA2, SUOX, SURF1, SUSD3, SUSD4, SV2B, SWSAP1, SYNGAP1, SYNGR1, SYNPO, SYPL1, SYT11, SYTL3, TACC1, TACC3, TADA2B, TAF1B, TAF4B, TAF7, TARBP2, TBC1D16, TBC1D23, TBC1D30, TBC1D31, TBC1D5, TBK1, TBX19, TBX21, TBXA2R, TCEA2, TCF3, TCF7, TCHP, TCL1A, TCN2, TCTN1, TENT5A, TEX30, TFDP1, TFEC, TFIP11, TGIF2, TGIF2-RAB5IF, THAP4, THAP7, THNSL1, THOC5, THOC7, TIMM9, TIPE1, TLE2, TLE4, TLE5, TLN1, TLR10, TLR3, TLR6, TM2D1, TM4SF19, TM6SF1, TM9SF3, TMC4, TMCC3, TMED5, TMEM109, TMEM156, TMEM167A, TMEM170B, TMEM181, TMEM200A, TMEM204, TMEM220, TMEM238, TMEM258, TMEM62, TMEM81, TMF1, TMX1, TNFRSF10D, TNFRSF13C, TNFRSF25, TNIP1, TNK1, TOGARAM2, TOMM22, TOMM40L, TOMM7, TP53BP2, TPGS1, TPT1, TRAF3, TRAF3IP2, TRAPPC11, TRAPPC14, TRAPPC6A, TREML2, TRIM26, TRIM28, TRIM47, TRMT1, TRMT112, TRMT2A, TRPT1, TRPV3, TSC22D4, TSPAN13, TSPAN15, TSPOAP1, TTC17, TTC24, TTC38, TTC39B, TTC9, TTLL1, TUT7, TWNK, TXNDC16, TXNL4B, TXNRD1, TYSND1, UACA, UBA3, UBA52, UBALD2, UBB, UBE2D4, UBE2F, UBE2J2, UBE2V1, UBE4A, UBIAD1, UBL5, UBR2, UBTF, UBXN6, UEVLD, UNC45B, UQCC2, USE1, USP15, USP28, USP5, USP6NL, USP8, UTP18, UTRN, VAMP3, VAV3, VCPIP1, VEGFB, VPREB3, VPS11, VPS16, VPS26A, VPS41, VPS45, VPS51, VPS54, VRK2, WDR4, WDR41, WDR77, WIPI2, WLS, WRAP53, WSB1, XCR1, XPR1, YDJC, YEATS4, YPEL1, YTHDF3, ZBP1, ZBTB18, ZBTB38, ZBTB41, ZCCHC2, ZCCHC8, ZCCHC9, ZDBF2, ZDHHC13, ZDHHC16, ZDHHC4, ZEB2, ZER1, ZFAND5, ZFYVE1, ZFYVE21, ZFYVE28, ZFYVE9, ZKSCAN5, ZMPSTE24, ZMYND19, ZNF155, ZNF28, ZNF285, ZNF30, ZNF32, ZNF35, ZNF350, ZNF366, ZNF391, ZNF395, ZNF436, ZNF439, ZNF444, ZNF48, ZNF486, ZNF496, ZNF512B, ZNF532, ZNF555, ZNF564, ZNF577, ZNF579, ZNF608, ZNF644, ZNF667, ZNF69, ZNF780A, ZNHIT2, ZNRF2, ZSCAN18, ZSWIM5, ZSWIM6

Column: 41467_2020_14396_MOESM10_ESM.xlsx-RNAseq_peaks_common-EnsemblID
Caption: the ones that displayed a chronological trend significantly different than random fluctuations. This uncovered 13,2**9**  Supplementary Table 9
Genes (177): ABLIM1, ACTN1, ADRB2, AGMAT, AJM1, ARHGAP11A, ARHGAP19, ARHGEF3, ARHGEF4, ARMH1, ATAD2, ATP8A2, ATXN1, ATXN10, AURKA, BACH2, BLCAP, C12orf42, CABIN1, CACHD1, CAPN2, CCNI2, CCT6B, CD27, CD8B, CDCA7L, CENPE, CERCAM, CHMP7, CHST12, CNEP1R1, CNN3, COL4A4, COMMD10, COMMD6, COX6C, CRK, CRTAM, DBN1, DDB2, DENND10, DENND1B, DHCR24, DLGAP5, DMAC1, DNAJA4, DNMT3A, DRC3, ECPAS, ECT2, EEIG1, EEIG2, ELOVL4, EZH2, F2R, FASLG, FBLN2, FBXO30, FEZ1, FOXRED1, FRMD3, FRMD4B, GLRX2, GPC2, GYPC, HES6, HINT1, HYCC1, IGFBP4, IGFBP7, JAG2, KDM4A, LEF1, LGR6, LINGO2, LPAR6, LRP8, LRRN3, LYRM4, MAML2, MAN1A1, MAPK1, METTL1, MICOS10, MLC1, MLXIP, MRPL3, N4BP3, NBEAL2, NCAPH, NEFH, NELL2, NIPAL2, NIPSNAP2, NMT2, NMUR1, NPAS2, NPM3, NT5E, NTHL1, NXT1, ORAI2, PAWR, PCGF1, PDGFRB, PDP1, PFAS, PGGHG, PHETA2, PLCH2, PLEKHG3, PODXL2, POLQ, POLR2J, PPP1R12A, PRR7, PTER, PYHIN1, RAP2A, RAP2B, RASGRF2, RASGRP3, RCAN3, RECQL, RETREG1, RGS10, RHPN1, RING1, RNF166, ROBO1, RORC, RPL10A, RPL11, RPL35A, RPL38, RPL4, RPS13, SATB1, SCD5, SELL, SGSM1, SH2D1B, SLC1A7, SNX24, SPEG, SPIRE1, ST8SIA6, SYT11, TBK1, TBX19, TCF7, TFIP11, THNSL1, TMEM220, TMF1, TNFRSF10D, TNK1, TP53BP2, TPT1, TRIM26, TTC24, TTC9, UBE2F, ZBP1, ZFYVE1, ZFYVE28, ZFYVE9, ZKSCAN5, ZNF35, ZNF366, ZNF555, ZNF564, ZNF667, ZNF69, ZNRF2, ZSCAN18, ZSWIM5

Column: 41467_2020_14396_MOESM7_ESM.xlsx-WikiPathways_female-Unnamed_3
Caption: similarities, a greater number of cell-specific loci were affected with aging in men. Notably, 9**6**  Supplementary Table 6
Genes (93): ABL1, ACTN1, ACVR2A, ADCY9, ADD1, ADORA2A, AKT2, ALDOC, AP2A1, ARRB2, ARSA, ASPH, ATF1, ATF4, ATM, ATP2A2, ATP5F1B, B2M, BCL2, BSG, CALM3, CALR, CASP8, CCND3, CCNT1, CD14, CD3D, CD79A, CD8A, CDC42, CDKN2B, CDKN2D, CHD3, CREB1, CSF1, CTNNB1, DBI, DDOST, DGKA, DNMT1, EEF1G, EIF4A1, ELK3, ENSA, EPOR, ERG, EZH1, FABP5, FASLG, FASN, FGFR2, FUS, FYN, GAB1, GADD45A, GALNT3, GBE1, GRB2, H2AC7, H2AX, HK1, IFI6, IFNAR1, IL7R, INPP4A, IRAK2, JAG1, JAK1, KRAS, MAP3K1, MAPK14, MEF2A, MTOR, NFKB1, NFKB2, NR3C1, PARP1, PMAIP1, POLR2C, PRDM1, PTK2, PTK2B, PTPN1, RARA, RBBP4, RHOA, RHOB, RPL10A, RUNX2, RUNX3, TLE5, UBA52, ZFP36L1

Column: 41467_2020_14396_MOESM7_ESM.xlsx-WikiPathways_female-Unnamed_4
Caption: similarities, a greater number of cell-specific loci were affected with aging in men. Notably, 9**6**  Supplementary Table 6
Genes (125): ADORA2A, AHCY, AKT2, ANXA6, AP2A1, APBB1, ARHGDIA, ARRB2, ATF1, ATM, ATP2A2, ATP5MC1, ATXN7, B2M, BACH1, BCL2, BLM, BNIP2, C1QBP, CACNA1D, CALM3, CALR, CAPNS1, CASP6, CASP8, CCND2, CCND3, CD14, CD2, CD27, CD28, CD3D, CD3E, CD4, CD69, CD79A, CDC42, CDKN2B, CFD, COX4I1, CPT1A, CREB1, CTBP2, CUX1, CXCR5, DAD1, DHPS, DNMT3A, DUSP5, EEF2, EIF4A1, EIF5, EZH2, FASLG, FGFR2, FLNB, FMNL1, FOS, FURIN, FUS, FYN, GAB1, GNA11, GNAI1, GRB2, GTF2H4, GUCY1B1, GYG1, H1-3, H2AC7, H2AX, H3-3B, HK2, HLA-A, HMGB2, HNRNPL, IL7, INPP5D, IQGAP2, IRAK2, ITGA6, JAG2, JAK1, KCNA6, KRAS, LCK, LDLR, MAP3K7, MAPK14, MBP, MEF2A, MEF2D, MFGE8, MTOR, NFKB1, NFYC, NR3C1, PDE4B, PKD2, POLR2E, PPARA, PPP2R5C, PRKCE, PSMA1, PTK2B, PTPN1, RAPGEF1, RBBP4, RBL2, RBPJ, RHOA, RORA, RPL10A, RPL3, RUNX2, RUNX3, SLC9A1, SMAD2, SMAD7, STAT3, TLR5, TNFSF10, UBA52, UBC, UPF1

Column: 41467_2020_14396_MOESM7_ESM.xlsx-WikiPathways_female-Unnamed_5
Caption: similarities, a greater number of cell-specific loci were affected with aging in men. Notably, 9**6**  Supplementary Table 6
Genes (126): AKT2, ARRB2, ATF1, ATF4, ATM, ATP5MC2, ATP6V1H, BACH1, BLM, CACNB4, CALM3, CALR, CASP8, CCND3, CCNG1, CCNT1, CD14, CD247, CD3E, CD4, CD44, CDC42, CEBPA, COX5B, CR2, CTNNB1, DAXX, DDOST, DNAJB1, DUSP1, DYRK1A, E2F3, EEF2, EEF2K, EIF4A1, EXT1, FASLG, FOS, FTL, FYN, GAPDH, GATA3, GLI1, GNA11, GNAI1, GNAL, GPR68, GRB2, GTF2H4, H2AC7, H2AX, H2BC5, HGS, HLA-C, HMGB2, HNRNPL, HNRNPM, HSD17B4, HSPA4, IL7R, INPP5D, IRF3, ITGB1, ITPR2, JAG2, JAK1, JAK3, KHSRP, KLRD1, KMT2A, KRAS, LDLR, LIPC, MAP3K1, MAP3K7, MAPK14, MBP, MEF2C, MEF2D, MKNK2, MTOR, NFKB2, NFKBIB, NFRKB, NFYC, P2RY1, PCSK6, PDK1, PELI2, PHKB, PIK3CD, PIK3R2, POLR2C, POLR2G, PPARA, PPP1CB, PPP2R5D, PRKACA, PRKCA, PRKCH, PRMT2, PRNP, PSMB3, PTK2B, RBPJ, RGS2, RHOA, RHOH, RPL10A, RPL3, RPL9, RUNX2, RXRA, SEMA5A, SHC1, SKP2, SLC2A3, SMAD7, SPRY1, STAT5B, STK38, TAF12, TGFA, TNFAIP3, TNFRSF1A, UBC

Column: 41467_2020_14396_MOESM7_ESM.xlsx-WikiPathways_female-Unnamed_6
Caption: similarities, a greater number of cell-specific loci were affected with aging in men. Notably, 9**6**  Supplementary Table 6
Genes (126): ATF1, ATF4, ATP5ME, ATP6V1G1, ATP8A2, B4GALT6, BACH1, BCKDHB, BCL2, CALM3, CAVIN2, CD28, CD4, CD44, CD48, CD8A, CDC42, CENPF, CHMP4A, COX6A1, CPT1A, CR2, CSF1, CTNNB1, DFFA, DNAJB1, DPAGT1, DUSP2, EIF5, EIF5A, EXOSC2, EYA3, EZH2, FASN, FBXW11, FGFR2, FOS, FOSB, FYB1, FYN, GNAI1, GNAI2, GPI, GRB2, GSK3A, H2AX, H2BC3, H2BC5, HIF1A, HLA-E, HLA-F, HSPA1A, ICAM2, IFNG, IL7R, IRAK2, IRF8, ITGB1, ITK, ITPR2, JAG2, JAK1, JAK3, JUNB, KPNB1, LAMTOR1, LCK, LDLR, MAP2K2, MAP2K3, MAP3K7, MAPK14, MEF2A, MEF2C, MTF2, MTOR, NFATC1, NFKB1, NFKBIB, NMT1, P4HB, PAG1, PDE7A, PIK3CD, PIK3R2, POLR2C, POLR2E, POLR2I, PPARA, PPM1A, PPP2R5E, PRDM2, PRKACA, PRKAR2A, PRKCA, PRKCB, PRKCQ, PRKCZ, PRMT1, PSMA1, PSMB4, PTK2B, RAPGEF1, RGS2, RHOA, RPL13, RPL3, RPL9, RUNX2, SLC5A2, SMAD2, SOCS1, SPRED2, SREBF1, SRF, STAT3, TGFB1, TLE1, TNFRSF1A, TNFRSF1B, UBA52, ULK2, VPS72, VWF, XBP1, ZKSCAN1

Column: 41467_2020_14396_MOESM7_ESM.xlsx-WikiPathways_female-Unnamed_7
Caption: similarities, a greater number of cell-specific loci were affected with aging in men. Notably, 9**6**  Supplementary Table 6
Genes (123): ADAMTS5, ANO10, AP2S1, APBB1IP, ATM, ATP5PO, BAK1, BPTF, CALM3, CALR, CASP6, CCND2, CCNG1, CD28, CD8A, CDC42, CFD, CHMP3, COX6B1, CTNNB1, CXCR5, DBP, DDOST, DGKZ, E2F3, EIF5A, ETS1, EXOSC1, FADD, FOS, FUCA1, FURIN, FYN, GATA3, GNAI2, GNAQ, GRB2, GSK3A, H1-3, H2AC4, H2AC7, H2AX, H2BC21, H2BC3, H2BC5, H3-3B, H3C4, HK1, HLA-A, HLA-F, HNRNPM, IFNAR1, IGFBP3, INCENP, INPP5B, INPP5D, ITGA6, ITGB1, JAK1, JAK3, KPNB1, LCK, LCP2, LDLR, MAP2K2, MAP3K7, MAPK13, MAPK14, MAPK6, MBNL1, MBP, MCM5, MEF2A, MEF2D, MTOR, NCOR2, NFATC1, NFKB1, NFKB2, NUP214, PDE4B, PIK3CD, PIK3R2, PIP4K2A, POLR2E, POLR2G, PPP1CB, PPP2R5C, PRKAG2, PRKCA, PRKCE, PSMB3, PSMB6, PTK2, PTPRC, RAPGEF1, RBBP4, RBPJ, RPA1, RPL13, RPL18A, RPL9, RPTOR, S100B, SDCBP, SETX, SLC8A1, SOCS3, SP3, SPRY1, SREBF2, STAT3, STAT5B, TGFB1, TGFBR1, TNFSF14, TNIP2, TRAF1, UBA52, UBC, USP46, XCL1, ZNF74

Column: 41467_2020_14396_MOESM7_ESM.xlsx-WikiPathways_female-Unnamed_8
Caption: similarities, a greater number of cell-specific loci were affected with aging in men. Notably, 9**6**  Supplementary Table 6
Genes (114): AAAS, ABCC4, AP2S1, ARSG, BAK1, BCL2, CACNA2D2, CASP8, CCND3, CD28, CDC42, CNN2, COX4I1, COX6C, DAXX, DDIT4, DDX5, EDAR, EIF3D, ERG, ERN1, ETS1, EXOSC5, EZH2, FCER2, FOS, FURIN, GALNT12, GNA11, GNAQ, GNGT2, GRB2, H2AC20, H2AC4, H2AX, H2BC14, H2BC3, H2BC5, H3-3B, H3C10, H3C4, HIF1A, HK2, HLA-C, IFNAR1, IFNG, INPP5D, INSR, IRF3, ITGB1, ITK, JAK1, JAK3, KPNB1, LCK, MAP2K2, MAP3K14, MAP3K7, MAPK14, MBP, MEF2A, MEF2D, MGAT5, MTOR, MXD1, MYO9B, NFATC1, NFKB1, NFKBIB, NR3C1, PDK1, PDPK1, PIK3CD, PIK3R2, PIN1, POLR2C, POLR2G, POLR2I, PPP2R5C, PRKACA, PRKCA, PRKCB, PRMT1, PSMA1, PSMB4, PSMB8, PTEN, PTK2B, RAPGEF1, RASGRP2, RPA2, RPL10A, RPL13, RPL18A, RPL22, RRAGC, SFPQ, SHC1, SIRT6, SOCS1, STAT3, STAT5B, TGFBR1, TGFBR2, TICAM1, TNFRSF14, TNFRSF1A, TRAPPC4, TRIO, TRPM3, UBA52, UBC, VPS37C, ZNF79
